Gene lists read by software from the paper's tables and supplementary files (Rummagene). Names were converted to human gene symbols, whatever the organism studied; row order is not kept.

Genes (71): ADA, ARTN, AXIN1, CCL11, CCL13, CCL19, CCL2, CCL20, CCL23, CCL25, CCL28, CCL4, CCL7, CCL8, CD244, CD274, CD40, CD5, CD6, CDCP1, CSF1, CST5, CX3CL1, CXCL1, CXCL10, CXCL11, CXCL5, CXCL6, CXCL9, DNER, FGF19, HGF, IFNG, IL10, IL10RA, IL10RB, IL12B, IL13, IL17A, IL17C, IL18, IL2, IL20RA, IL22RA1, IL2RB, IL4, IL5, IL6, IL7, KITLG, LIF, LIFR, LTA, MMP10, NGF, NRTN, NTF3, OSM, S100A12, SIRT2, SLAMF1, SULT1A1, TGFA, TNF, TNFRSF11B, TNFRSF9, TNFSF10, TNFSF11, TNFSF12, TNFSF14, TSLP
Column: medi-104-e42137-s001.xlsx-Supplementary_Table_3-Unnamed_1

Paper: PMC12129504
